Paper: PMC11239349
Gene lists read by software from the paper's tables and supplementary files (Rummagene). Names were converted to human gene symbols, whatever the organism studied; row order is not kept.

Column: fimmu-15-1414264.nxml-Table_4-Target
Genes (10): CD19, CD22, CD33, CD5, CD7, CD70, CLEC12A, IL3RA, KLRK1, TNFRSF17
